Source: Rummagene, which extracts columns of genes from supplementary tables. Genes are given as human symbols even where the study used another organism, and not in the table's order.

Genes (42): ARL6IP5 ATL3 BCAP31 CLPTM1L DAD1 DHCR24 DHCR7 EBP ERGIC1 ERGIC3 FADS2 FSTL4 HLA-A HLA-B HLA-C IFIT5 ISG15 KCNN4 MAGT1 NARS2 OSTC PARP12 PRKDC PXDN QSOX2 REEP5 RPN2 RTN4 SACM1L SEC22B SEC61A1 SLC1A5 SLC4A7 SMPD4 STAT1 STT3B SURF4 TAPBP TECR TMEM43 UBA7 UBALD1
Column: 41467_2019_13393_MOESM4_ESM.xlsx-S1_table-Unnamed_16; 41467_2019_13393_MOESM4_ESM.xlsx-S2_gene_list-Unnamed_5
Caption: Isg15−/−, wild-type, and USP18 C61A/C61A mice via intravenous injection and harvested liver tissue following 7**2**  Supplementary Data 2

Paper: PMC6879477
